Source: Rummagene, which extracts columns of genes from supplementary tables. Genes are given as human symbols even where the study used another organism, and not in the table's order.

Genes (31): GNRHR, HTR4, F2R, MSH4, COL6A6, CDC20, NME2, PRDM9, DDX54, NR2F1, MEIOB, SYCP3, CDK1, HFM1, FZD10, WNT7B, KPNA2, NLGN4Y, FZD5, SIX4, GATA2, FASN, SCARF2, TSSK1B, PABPC1, FZD2, HES1, SSTR2, GAL3ST3, FZD4, NRXN3
Column: 12864_2024_10454_MOESM18_ESM.xlsx-Table_S18-Unnamed_11

Paper: PMC11184841
